Paper: PMC9358111
Gene lists read by software from the paper's tables and supplementary files (Rummagene). Names were converted to human gene symbols, whatever the organism studied; row order is not kept.

Column: 12875_2022_Article_1771.nxml--Unnamed_0
Caption: weak positive association to PCT. More details are listed in Table 3 and Table **4**  Spearman’s rank correlations between cytokines/chemokines and the laboratory indicators1 L-1βIL-2IL-5IL-6IL-8IL-10IL-17IL-27IL-33IFN-rHMGB1
Genes (7): HMGB1, IL10, IL17A, IL2, IL27, IL5, IL6
